Paper: PMC4450850
Source: Rummagene, which extracts columns of genes from supplementary tables. Genes are given as human symbols even where the study used another organism, and not in the table's order.

Column: 12967_2015_525_MOESM1_ESM.docx-0-Gene
Genes (7): FKRP GRIN3B MACF1 ICA1 MICAL1 DUSP12 TMEM161A

Column: 12967_2015_525_MOESM1_ESM.docx-1-Core_Gene
Genes (5): HLA-B MBL2 AIRE IL10 IRF5

Column: 12967_2015_Article_525.pdf-2-Gene
Genes (8): FKRP GRIN3B MACF1 MICAL1 TMEM161A ICA1 DUSP12 CELA1
